Paper: PMC4681680
Source: Rummagene, which extracts columns of genes from supplementary tables. Genes are given as human symbols even where the study used another organism, and not in the table's order.

Column: v1.xml-Table_2-GENE
Genes (24): CASS4, CD2AP, PICALM, CLU, GRIN3B, HLA-DRB1, MEF2C, CR1, BIN1, ABCA7, DSG2, ZCWPW1, MS4A6A, PTK2B, INPP5D, FERMT2, CD33, SORL1, EPHA1, NME8, CELF1, MS4A4E, SLC24A4, MSX2
